Gene lists read by software from the paper's tables and supplementary files (Rummagene). Names were converted to human gene symbols, whatever the organism studied; row order is not kept.

Genes (7): ACBD3, ACBD4, ACBD5, ACBD6, ACBD7, DBI, ECI2
Column: ijms-22-07270.nxml--Unnamed_0
Caption: also localized in mitochondria [1,2,3]. The MitoCarta predictions for ACBD proteins are summarized in **Table A2**  Expression level of ACBDs proteins according to MitoCarta 2.0ACBD1ACBD2ACBD3ACBD4ACBD5ACBD6ACBD7

Paper: PMC8303370
